Paper: PMC5799303 (part 5 of 6)
Source: Rummagene, which extracts columns of genes from supplementary tables. Genes are given as human symbols even where the study used another organism, and not in the table's order.

Column: 41598_2018_19627_MOESM2_ESM.xls-36_Drug_Metabolism_Phase_II_Enz-ProbeID; 41598_2018_19627_MOESM2_ESM.xls-36_Drug_Metabolism_Phase_II_Enz-Symbol
Caption: 5 and the full dataset for the 131 genesets is provided in Supplementary Table **S13**  Supplementary Table S13
Genes (22): SULT1E1, NQO1, UGT2A1, UGT8, GAMT, ACSM3, MGST1, GSTM2, UGT2B7, UGT1A7, HNMT, NNMT, GSTA1, GSTA4, UGT1A6, UGT1A8, GNMT, XDH, EPHX2, CES1, SULT2B1, ACSL3

Column: 41598_2018_19627_MOESM2_ESM.xls-37_Drug_transporters-ProbeID; 41598_2018_19627_MOESM2_ESM.xls-37_Drug_transporters-Symbol
Caption: 5 and the full dataset for the 131 genesets is provided in Supplementary Table **S13**  Supplementary Table S13
Genes (23): SLC7A8, ABCC6, SLC3A2, SLC7A5, ABCD1, ABCC3, SLC7A11, ABCC4, SLCO1A2, AQP1, SLC2A1, SLC19A1, SLCO1B3, ABCC5, SLC10A1, AQP7, SLC28A3, ABCA13, ABCG2, ABCA12, SLCO3A1, SLC29A1, SLCO2A1

Column: 41598_2018_19627_MOESM2_ESM.xls-38_EGF_PDGF_Signaling-ProbeID; 41598_2018_19627_MOESM2_ESM.xls-38_EGF_PDGF_Signaling-Symbol
Caption: 5 and the full dataset for the 131 genesets is provided in Supplementary Table **S13**  Supplementary Table S13
Genes (12): COL1A1, DUSP6, PIK3R1, HBEGF, MMP7, SFN, EGR1, FN1, CCND1, RPS6KA5, PRKCA, PLAT

Column: 41598_2018_19627_MOESM2_ESM.xls-39_Embryonic_Stem_Cells-ProbeID; 41598_2018_19627_MOESM2_ESM.xls-39_Embryonic_Stem_Cells-Symbol
Caption: 5 and the full dataset for the 131 genesets is provided in Supplementary Table **S13**  Supplementary Table S13
Genes (10): GAL, LIFR, COL1A1, KIT, LAMA1, TFCP2L1, FN1, POU5F1, SERPINA1, FLT1

Column: 41598_2018_19627_MOESM2_ESM.xls-40_Endothelial_Cell_Biology-ProbeID; 41598_2018_19627_MOESM2_ESM.xls-40_Endothelial_Cell_Biology-Symbol
Caption: 5 and the full dataset for the 131 genesets is provided in Supplementary Table **S13**  Supplementary Table S13
Genes (33): TNFRSF10C, FGF1, CSF2, BAX, PLAT, IL1B, COL18A1, PLA2G4C, MMP9, THBS1, MMP2, CCL5, ANGPT1, TNFSF10, FAS, SERPINE1, ITGAV, BCL2A1, FN1, MMP1, IL6, IL11, KIT, CX3CL1, CCL2, EDN2, TIMP1, TNFAIP3, ICAM1, KDR, PGF, PLAU, FLT1

Column: 41598_2018_19627_MOESM2_ESM.xls-41_Epigenetic_Chromatin_Modific-ProbeID; 41598_2018_19627_MOESM2_ESM.xls-41_Epigenetic_Chromatin_Modific-Symbol
Caption: 5 and the full dataset for the 131 genesets is provided in Supplementary Table **S13**  Supplementary Table S13
Genes (8): SMYD3, KAT2B, RPS6KA5, HDAC9, ESCO2, AURKB, PRMT8, HDAC5

Column: 41598_2018_19627_MOESM2_ESM.xls-42_Epithelial_to_Mesenchymal_Tr-ProbeID; 41598_2018_19627_MOESM2_ESM.xls-42_Epithelial_to_Mesenchymal_Tr-Symbol
Caption: 5 and the full dataset for the 131 genesets is provided in Supplementary Table **S13**  Supplementary Table S13
Genes (29): FGFBP1, FZD7, CALD1, FOXC2, TCF4, IL1RN, WNT5B, CDH2, TGFB1, VIM, PTP4A1, NUDT13, COL3A1, MMP2, SPP1, CAMK2N1, TFPI2, ITGAV, COL1A2, COL5A2, MMP3, FN1, SPARC, VCAN, TIMP1, MMP9, SERPINE1, ZEB1, KRT14

Column: 41598_2018_19627_MOESM2_ESM.xls-43_Estrogen_Receptor_Signaling-ProbeID; 41598_2018_19627_MOESM2_ESM.xls-43_Estrogen_Receptor_Signaling-Symbol
Caption: 5 and the full dataset for the 131 genesets is provided in Supplementary Table **S13**  Supplementary Table S13
Genes (31): SCGB2A1, TNFAIP2, PTGS2, MKI67, HSPB1, PAPPA, CCND1, CCNA2, MT3, PLAU, FOSL1, SPRR1B, THBS1, TOP2A, DLC1, ID2, TGFA, SLC7A5, CLU, SERPINE1, FAS, ITGA6, CTSB, NGFR, STC2, IL6, TFF1, RAC2, KIT, CDKN1A, FGF1

Column: 41598_2018_19627_MOESM2_ESM.xls-44_Extracellular_Matrix_and_Adh-ProbeID; 41598_2018_19627_MOESM2_ESM.xls-44_Extracellular_Matrix_and_Adh-Symbol
Caption: 5 and the full dataset for the 131 genesets is provided in Supplementary Table **S13**  Supplementary Table S13
Genes (36): COL5A1, NCAM1, FN1, ITGA6, SPARC, ITGAV, ITGA4, LAMA3, MMP12, MMP10, TNC, ADAMTS1, THBS1, COL4A2, LAMB3, VCAN, MMP9, MMP1, CCN2, MMP11, CNTN1, MMP13, MMP2, TGFBI, COL8A1, TIMP3, SELP, MMP3, TIMP1, SPP1, COL1A1, ECM1, MMP7, ICAM1, COL12A1, LAMA1

Column: 41598_2018_19627_MOESM2_ESM.xls-45_Fatty_Acid_Metabolism-ProbeID; 41598_2018_19627_MOESM2_ESM.xls-45_Fatty_Acid_Metabolism-Symbol
Caption: 5 and the full dataset for the 131 genesets is provided in Supplementary Table **S13**  Supplementary Table S13
Genes (9): ACAT2, SLC27A4, ACSM3, PECR, HMGCS2, ACSL3, ALDH2, ACSBG1, FABP5

Column: 41598_2018_19627_MOESM2_ESM.xls-46_Fibrosis-ProbeID; 41598_2018_19627_MOESM2_ESM.xls-46_Fibrosis-Symbol
Caption: 5 and the full dataset for the 131 genesets is provided in Supplementary Table **S13**  Supplementary Table S13
Genes (21): CCN2, TGFB1, IL1A, TIMP3, MMP2, SERPINE1, COL3A1, MMP3, CCL2, MMP13, TIMP1, PLAU, IL1B, CXCR4, SERPINA1, MMP1, ITGAV, LOX, PLAT, COL1A2, MMP9

Column: 41598_2018_19627_MOESM2_ESM.xls-47_G-Protein-Coupled_Receptor_S-ProbeID; 41598_2018_19627_MOESM2_ESM.xls-47_G-Protein-Coupled_Receptor_S-Symbol
Caption: 5 and the full dataset for the 131 genesets is provided in Supplementary Table **S13**  Supplementary Table S13
Genes (22): CDKN1A, ICAM1, MMP9, SERPINE1, ARRB2, FGF2, GRM1, COL1A1, ARRB1, MYC, PRKCA, CCL2, CCND1, CCN2, GALR2, EGR1, IL1B, PTGS2, GRM7, DRD1, GRM5, IL1R2

Column: 41598_2018_19627_MOESM2_ESM.xls-48_G_Protein_Coupled_Receptors-ProbeID; 41598_2018_19627_MOESM2_ESM.xls-48_G_Protein_Coupled_Receptors-Symbol
Caption: 5 and the full dataset for the 131 genesets is provided in Supplementary Table **S13**  Supplementary Table S13
Genes (45): GPR161, F2RL2, NPR3, ADORA2B, LTB4R2, GRM5, CHRM4, CMKLR2, LGR4, P2RY1, CXCR4, GPR156, LPAR5, GRM7, PTGER2, GPR37, PTAFR, HTR7, GPR146, MRGPRX3, DRD1, GPR162, S1PR5, GALR2, FZD2, GPR37L1, FZD7, GPR83, GPR143, GPRC5A, LGR5, F2R, GPR173, HTR3A, CCRL2, NPSR1, NMBR, GPR132, GPR85, HRH1, TACR1, CHRM3, NPR2, PTGFR, GRM1

Column: 41598_2018_19627_MOESM2_ESM.xls-49_Glucose_Metabolism-ProbeID; 41598_2018_19627_MOESM2_ESM.xls-49_Glucose_Metabolism-Symbol
Caption: 5 and the full dataset for the 131 genesets is provided in Supplementary Table **S13**  Supplementary Table S13
Genes (9): ALDOB, PHKG1, TALDO1, HK2, G6PD, ALDOA, PDK4, TKT, PCK2

Column: 41598_2018_19627_MOESM2_ESM.xls-50_Glycosylation-ProbeID; 41598_2018_19627_MOESM2_ESM.xls-50_Glycosylation-Symbol
Caption: 5 and the full dataset for the 131 genesets is provided in Supplementary Table **S13**  Supplementary Table S13
Genes (10): GALNT12, NEU4, B3GNT8, GALNT3, ST8SIA6, ST8SIA4, MAN1C1, GALNT6, MGAT3, MAN1A1

Column: 41598_2018_19627_MOESM2_ESM.xls-51_Growth_Factor-ProbeID; 41598_2018_19627_MOESM2_ESM.xls-51_Growth_Factor-Symbol
Caption: 5 and the full dataset for the 131 genesets is provided in Supplementary Table **S13**  Supplementary Table S13
Genes (31): FGF1, BDNF, CSF1, TGFB1, TNNT1, DKK1, INHBB, IL1B, MDK, NRG1, CSF2, FGF2, ADA2, IGF1, JAG2, PGF, IL1A, NRTN, LIF, HBEGF, SPP1, GDNF, PTN, BMP6, FGF9, OSGIN1, CSF3, SLCO1A2, IL11, BMP2, EREG

Column: 41598_2018_19627_MOESM2_ESM.xls-52_Heat_Shock_Proteins-ProbeID; 41598_2018_19627_MOESM2_ESM.xls-52_Heat_Shock_Proteins-Symbol
Caption: 5 and the full dataset for the 131 genesets is provided in Supplementary Table **S13**  Supplementary Table S13
Genes (6): HSPB8, DNAJB13, HSPB1, DNAJA4, HSPB3, HSPA2

Column: 41598_2018_19627_MOESM2_ESM.xls-53_Hedgehog_Signaling_Pathway-ProbeID; 41598_2018_19627_MOESM2_ESM.xls-53_Hedgehog_Signaling_Pathway-Symbol
Caption: 5 and the full dataset for the 131 genesets is provided in Supplementary Table **S13**  Supplementary Table S13
Genes (19): GLI2, FOXE1, BMP2, FGFR3, HHAT, BMP6, GLI1, WNT16, WNT3A, WNT5B, WNT4, SFRP1, WNT7A, GAS1, STK36, CDON, WNT10A, FGF9, GLI3

Column: 41598_2018_19627_MOESM2_ESM.xls-54_Hematopoietic_Stem_Cells_and-ProbeID; 41598_2018_19627_MOESM2_ESM.xls-54_Hematopoietic_Stem_Cells_and-Symbol
Caption: 5 and the full dataset for the 131 genesets is provided in Supplementary Table **S13**  Supplementary Table S13
Genes (24): MMP9, DLL1, NOTCH4, IL31RA, LEF1, LMO2, KDR, SPP1, IL1A, HDAC5, CD86, CSF1, WNT3A, IL11, HDAC9, JAG2, KIT, TLR4, CSF2, MAL, IL20, ANGPT1, CD14, CD4

Column: 41598_2018_19627_MOESM2_ESM.xls-56_HIV_Infection_and_Host_Respo-ProbeID; 41598_2018_19627_MOESM2_ESM.xls-56_HIV_Infection_and_Host_Respo-Symbol
Caption: 5 and the full dataset for the 131 genesets is provided in Supplementary Table **S13**  Supplementary Table S13
Genes (17): CCL5, BAX, GADD45A, TNFSF10, IL16, PRDX1, CD4, CD69, HMGA1, CXCR4, CCL2, IL1B, CDKN1A, CX3CL1, SLPI, TGFB1, SERPINA1

Column: 41598_2018_19627_MOESM2_ESM.xls-57_Homeobox__HOX__Genes-ProbeID; 41598_2018_19627_MOESM2_ESM.xls-57_Homeobox__HOX__Genes-Symbol
Caption: 5 and the full dataset for the 131 genesets is provided in Supplementary Table **S13**  Supplementary Table S13
Genes (5): LBX2, DLX4, HOPX, HOXB1, POU5F1

Column: 41598_2018_19627_MOESM2_ESM.xls-58_Huntingtons_Disease-ProbeID; 41598_2018_19627_MOESM2_ESM.xls-58_Huntingtons_Disease-Symbol
Caption: 5 and the full dataset for the 131 genesets is provided in Supplementary Table **S13**  Supplementary Table S13
Genes (20): PPARGC1A, APOE, BBOX1, PRKCB, KCNAB2, ZBTB16, AQP1, BAX, BDNF, GRM5, IGF1, NTRK2, EEF1A2, NGEF, RGS4, TUBB, TGM2, GJB6, GJA1, NEFL

Column: 41598_2018_19627_MOESM2_ESM.xls-59_Hypertension-ProbeID; 41598_2018_19627_MOESM2_ESM.xls-59_Hypertension-Symbol
Caption: 5 and the full dataset for the 131 genesets is provided in Supplementary Table **S13**  Supplementary Table S13
Genes (18): MYLK, EPHX2, SCNN1B, CNGA3, CNGA4, GCHFR, ARG2, CNGB1, EDN2, CLIC5, PTGS2, ADM, PDE5A, REN, SCNN1G, CPS1, KCNMA1, CNGA1

Column: 41598_2018_19627_MOESM2_ESM.xls-60_Hypoxia_Signaling_Pathway-ProbeID; 41598_2018_19627_MOESM2_ESM.xls-60_Hypoxia_Signaling_Pathway-Symbol
Caption: 5 and the full dataset for the 131 genesets is provided in Supplementary Table **S13**  Supplementary Table S13
Genes (19): COL1A1, HMOX1, PTX3, BAX, HK2, EPAS1, IL6, MYBL2, MT3, SLC2A1, HIF3A, BIRC5, ANGPTL4, KIT, PLAU, SLC2A4, ADM, IL1A, ARNT2

Column: 41598_2018_19627_MOESM2_ESM.xls-61_Inflammasomes-ProbeID; 41598_2018_19627_MOESM2_ESM.xls-61_Inflammasomes-Symbol
Caption: 5 and the full dataset for the 131 genesets is provided in Supplementary Table **S13**  Supplementary Table S13
Genes (18): TXNIP, CCL2, MAPK12, BIRC3, IL1B, IL12A, CTSB, CCL5, NLRP12, PTGS2, P2RX7, IRAK1, MYD88, TNFSF4, IL6, TNFSF14, MAPK11, CXCL2

Column: 41598_2018_19627_MOESM2_ESM.xls-62_Inflammatory_Cytokines_and_R-ProbeID; 41598_2018_19627_MOESM2_ESM.xls-62_Inflammatory_Cytokines_and_R-Symbol
Caption: 5 and the full dataset for the 131 genesets is provided in Supplementary Table **S13**  Supplementary Table S13
Genes (16): IL17C, CXCL3, SPP1, IL1B, IL5RA, CCL5, IL1RN, CXCL2, CXCL10, IL1A, CCL2, CCL26, CXCL14, CCL17, CXCL13, CCL20

Column: 41598_2018_19627_MOESM2_ESM.xls-63_Inflammatory_Response_and_Au-ProbeID; 41598_2018_19627_MOESM2_ESM.xls-63_Inflammatory_Response_and_Au-Symbol
Caption: 5 and the full dataset for the 131 genesets is provided in Supplementary Table **S13**  Supplementary Table S13
Genes (18): CCL5, CXCL3, MYD88, CXCL10, IL1A, IL6, CSF1, IL23A, TNFSF14, LY96, CXCL2, CCL22, CCL2, CCL17, IL1RN, CXCR4, IL1B, TLR4

Column: 41598_2018_19627_MOESM2_ESM.xls-64_Inflammatory_Response_and_Au-ProbeID
Caption: 5 and the full dataset for the 131 genesets is provided in Supplementary Table **S13**  Supplementary Table S13
Genes (81): SFTPD, IL1RN, CCL2, CCL20, TLR4, CXCL14, IL23A, TNFRSF11B, SERPINA1, CCL5, IL11, CCL22, IL20, CXCL13, SLCO1A2, CSF2, PTAFR, CSF1, S100A12, IL1R2, IL17C, PTN, SECTM1, IL11RA, S100A8, IL31RA, LY96, HDAC9, CCL17, TNFSF4, INHBB, CXCL3, MDK, CXCR4, TNFAIP6, IL16, TNFSF10, CD86, HRH1, IL19, IL1A, IL7R, IL12A, AZU1, NLRP12, MYD88, IL33R, SPP1, IL24, CXCL2, CCL26, BMP2, PROCR, TNFSF9, SOCS2, LIF, CCRL2, PTGS2, IL1B, EDA, CX3CL1, PTX3, IL17RB, CD14, EPHX2, IL6, CSF3, PLA2G7, TACR1, GHR, HDAC5, FN1, CD4, CXCL10, TNFSF15, F3, IL2RG, TNFSF14, LIFR, PRLR, IL5RA

Column: 41598_2018_19627_MOESM2_ESM.xls-64_Inflammatory_Response_and_Au-Symbol
Caption: 5 and the full dataset for the 131 genesets is provided in Supplementary Table **S13**  Supplementary Table S13
Genes (82): IL20, IL11RA, TNFSF9, F3, IL6, IL1A, NOX5, BMP2, SLCO1A2, CCL5, TNFSF14, EPHX2, CXCR4, PTAFR, HRH1, PLA2G7, CX3CL1, IL33R, IL1RN, CXCL14, IL11, S100A8, LIF, CCL2, CD86, TNFSF15, SECTM1, HDAC5, TNFSF4, CXCL3, EDA, CD4, LY96, NLRP12, CXCL2, PTGS2, IL1B, CD14, LIFR, CSF1, IL12A, IL23A, SFTPD, AZU1, SPP1, FN1, IL1R2, CSF3, CSF2, SOCS2, PROCR, IL7R, IL31RA, IL17RB, IL5RA, MDK, TNFRSF11B, S100A12, MYD88, TNFSF10, TNFAIP6, PRLR, IL16, INHBB, IL17C, CCL22, IL19, SERPINA1, CCL17, CCL26, CCRL2, CXCL10, PTX3, TLR4, IL2RG, TACR1, CCL20, HDAC9, GHR, CXCL13, IL24, PTN

Column: 41598_2018_19627_MOESM2_ESM.xls-65_Innate_and_Adaptive_Immune_R-ProbeID; 41598_2018_19627_MOESM2_ESM.xls-65_Innate_and_Adaptive_Immune_R-Symbol
Caption: 5 and the full dataset for the 131 genesets is provided in Supplementary Table **S13**  Supplementary Table S13
Genes (25): IL1R2, LTF, PTAFR, CXCR4, TGFB1, NFKB2, LYZ, HMOX1, CCL2, SERPINA1, IRAK1, SERPINE1, DMBT1, IRAK2, FN1, S100A12, MYD88, IL1RN, CD14, IL6, NCF4, IL1A, TLR4, LY96, IL1B

Column: 41598_2018_19627_MOESM2_ESM.xls-66_Insulin_Signaling_Pathway-ProbeID; 41598_2018_19627_MOESM2_ESM.xls-66_Insulin_Signaling_Pathway-Symbol
Caption: 5 and the full dataset for the 131 genesets is provided in Supplementary Table **S13**  Supplementary Table S13
Genes (9): CAP1, SLC2A4, HK2, IRS2, PIK3R1, PCK2, LDLR, SLC2A1, ANG

Column: 41598_2018_19627_MOESM2_ESM.xls-67_Interferon__IFN__and_Recepto-ProbeID; 41598_2018_19627_MOESM2_ESM.xls-67_Interferon__IFN__and_Recepto-Symbol
Caption: 5 and the full dataset for the 131 genesets is provided in Supplementary Table **S13**  Supplementary Table S13
Genes (12): IL11RA, OAS1, IL7R, ISG15, IL31RA, IFI44, IL2RG, IFIT1, CXCL10, IL6, F3, IL5RA

Column: 41598_2018_19627_MOESM2_ESM.xls-68_Interferon_alpha_beta_Respon-ProbeID
Caption: 5 and the full dataset for the 131 genesets is provided in Supplementary Table **S13**  Supplementary Table S13
Genes (14): TNFSF10, OAS1, IFIT1, HLA-F, ISG15, HLA-G, NRG1, ISG20, PTTG1, CXCL10, MYD88, GBP2, MAL, HLA-DQA2

Column: 41598_2018_19627_MOESM2_ESM.xls-68_Interferon_alpha_beta_Respon-Symbol
Caption: 5 and the full dataset for the 131 genesets is provided in Supplementary Table **S13**  Supplementary Table S13
Genes (14): HLA-G, PTTG1, IFIT1, GBP2, NRG1, HLA-F, TNFSF10, HLA-DQA1, MAL, MYD88, ISG15, CXCL10, ISG20, OAS1

Column: 41598_2018_19627_MOESM2_ESM.xls-69_JAK_STAT_Signaling_Pathway-ProbeID; 41598_2018_19627_MOESM2_ESM.xls-69_JAK_STAT_Signaling_Pathway-Symbol
Caption: 5 and the full dataset for the 131 genesets is provided in Supplementary Table **S13**  Supplementary Table S13
Genes (17): CSF1R, GHR, ISG15, SH2B2, MMP3, HMGA1, CDKN1A, FAS, SOCS2, SOCS3, OAS1, PRLR, IL2RG, CCND1, MYC, F2R, IL20

Column: 41598_2018_19627_MOESM2_ESM.xls-70_Lipoprotein_Signaling_and_Ch-ProbeID; 41598_2018_19627_MOESM2_ESM.xls-70_Lipoprotein_Signaling_and_Ch-Symbol
Caption: 5 and the full dataset for the 131 genesets is provided in Supplementary Table **S13**  Supplementary Table S13
Genes (12): APOB, LDLR, HMGCS2, CYP51A1, CDH13, LRP1B, TRERF1, APOE, PPARD, SCARF1, APOD, ZMYND15

Column: 41598_2018_19627_MOESM2_ESM.xls-71_Liver_Cancer-ProbeID; 41598_2018_19627_MOESM2_ESM.xls-71_Liver_Cancer-Symbol
Caption: 5 and the full dataset for the 131 genesets is provided in Supplementary Table **S13**  Supplementary Table S13
Genes (25): FHIT, FZD7, IGFBP3, CCND2, MYC, LEF1, KDR, TGFA, CCL5, TGFB1, FLT1, FAS, DLC1, E2F1, CDKN1A, BIRC5, BAX, CCND1, PTGS2, RUNX3, SOCS3, TNFSF10, CDH13, TLR4, CXCR4

Column: 41598_2018_19627_MOESM2_ESM.xls-72_Lung_Cancer-ProbeID; 41598_2018_19627_MOESM2_ESM.xls-72_Lung_Cancer-Symbol
Caption: 5 and the full dataset for the 131 genesets is provided in Supplementary Table **S13**  Supplementary Table S13
Genes (25): MMP9, CEACAM6, KRT5, CLCA2, FHIT, CXCL13, BIRC5, CYP1B1, PTGS2, TGFB1, RASSF2, MMP12, CDH13, SFRP1, MMP1, TOP2A, CSF3, HMMR, AGR2, DLC1, APBA1, SPRR1A, KRT14, SPINK1, DUSP6

Column: 41598_2018_19627_MOESM2_ESM.xls-73_MAP_Kinase_Signaling_Pathway-ProbeID; 41598_2018_19627_MOESM2_ESM.xls-73_MAP_Kinase_Signaling_Pathway-Symbol
Caption: 5 and the full dataset for the 131 genesets is provided in Supplementary Table **S13**  Supplementary Table S13
Genes (16): MAPK11, CCNB1, HSPB1, CCND2, EGR1, MYC, COL1A1, PRDX6, CCNA2, SFN, MEF2C, MAPK12, E2F1, CDKN1A, CCNB2, CCND1

Column: 41598_2018_19627_MOESM2_ESM.xls-74_Mesenchymal_Stem_Cell-ProbeID; 41598_2018_19627_MOESM2_ESM.xls-74_Mesenchymal_Stem_Cell-Symbol
Caption: 5 and the full dataset for the 131 genesets is provided in Supplementary Table **S13**  Supplementary Table S13
Genes (21): VIM, SOX9, IL1B, LIF, IL6, BDNF, GDF15, CSF3, TGFB1, WNT3A, BMP2, COL1A1, KDR, MMP2, FGF2, IGF1, CSF2, ICAM1, POU5F1, GDF7, BMP6

Column: 41598_2018_19627_MOESM2_ESM.xls-75_Mitochondria-ProbeID; 41598_2018_19627_MOESM2_ESM.xls-75_Mitochondria-Symbol
Caption: 5 and the full dataset for the 131 genesets is provided in Supplementary Table **S13**  Supplementary Table S13
Genes (6): SLC25A15, SFN, SLC25A10, BBC3, AIFM2, NEFL

Column: 41598_2018_19627_MOESM2_ESM.xls-77_Molecular_Toxicology-ProbeID; 41598_2018_19627_MOESM2_ESM.xls-77_Molecular_Toxicology-Symbol
Caption: 5 and the full dataset for the 131 genesets is provided in Supplementary Table **S13**  Supplementary Table S13
Genes (62): ABCC3, IL1B, BIRC3, HSPB1, AQP4, MKI67, ACAT2, AASS, PCNA, TNFRSF10A, GPX3, UGT2A1, JPH3, FMO5, DUOX1, PNPLA3, MAOB, APOE, CTSB, TNFSF10, ADH1C, WIPI1, GADD45A, SCD, CD36, NUDT13, FAS, CDKN1A, PRDX1, TGFB1, TFF3, PRDX6, GALNT5, LYZ, DUOX2, LMNA, CYP1A1, CD4, TXNIP, IL6, DEFB1, BAX, ALDH1A1, ICAM1, MDM2, NQO1, GPX2, S100A7A, ASNS, HSPB8, TIPE1, PTGS2, CYP2C9, CYP2B6, TAGLN, IL1A, CD86, ALDH2, SLC10A1, SLCO1A2, HSPA2, S100A8

Column: 41598_2018_19627_MOESM2_ESM.xls-78_mTOR_Signaling-ProbeID; 41598_2018_19627_MOESM2_ESM.xls-78_mTOR_Signaling-Symbol
Caption: 5 and the full dataset for the 131 genesets is provided in Supplementary Table **S13**  Supplementary Table S13
Genes (9): RPS6KA5, DDIT4L, DEPTOR, MYO1C, IGF1, PRKCA, PRKCB, PPP2R2B, IGFBP3

Column: 41598_2018_19627_MOESM2_ESM.xls-79_Multiple_Sclerosis-ProbeID; 41598_2018_19627_MOESM2_ESM.xls-79_Multiple_Sclerosis-Symbol
Caption: 5 and the full dataset for the 131 genesets is provided in Supplementary Table **S13**  Supplementary Table S13
Genes (16): TGFB1, CCL2, ADM, CD4, CXCL10, FN1, ICAM1, BAX, CCL5, IL6, MAL, MMP9, CSF1, IL1B, EGR1, MYC

Column: 41598_2018_19627_MOESM2_ESM.xls-80_Necrosis-ProbeID; 41598_2018_19627_MOESM2_ESM.xls-80_Necrosis-Symbol
Caption: 5 and the full dataset for the 131 genesets is provided in Supplementary Table **S13**  Supplementary Table S13
Genes (13): TNFSF10, BIRC3, BAX, FAS, MYD88, TNFSF15, JPH3, EDA2R, NGFR, CAPN6, TNFRSF10A, DEFB1, GALNT5

Column: 41598_2018_19627_MOESM2_ESM.xls-81_Nephrotoxicity-ProbeID; 41598_2018_19627_MOESM2_ESM.xls-81_Nephrotoxicity-Symbol
Caption: 5 and the full dataset for the 131 genesets is provided in Supplementary Table **S13**  Supplementary Table S13
Genes (32): RGN, ANGPTL4, SOCS3, CDKN1A, CCND1, LCN2, CLU, HMOX1, CXCL10, TIMP1, ALDH1A1, NQO1, IGFBP3, CD24, NOX4, VIM, ODC1, GAMT, GHR, ATF3, G6PD, TMSB10, UGT1A6, AASS, TNFRSF12A, GPNMB, GADD45A, FN1, SCD, UCHL1, SPP1, SPRR1A

Column: 41598_2018_19627_MOESM2_ESM.xls-82_Neurogenesis_and_Neural_Stem-ProbeID; 41598_2018_19627_MOESM2_ESM.xls-82_Neurogenesis_and_Neural_Stem-Symbol
Caption: 5 and the full dataset for the 131 genesets is provided in Supplementary Table **S13**  Supplementary Table S13
Genes (21): ALK, BDNF, ARTN, NRG1, ROBO1, DLL1, FEZ1, BMP2, NRP1, MDK, APOE, FGF2, ARNT2, PTN, HEY1, DRD1, HEYL, MEF2C, BMP15, GDNF, APBB1

Column: 41598_2018_19627_MOESM2_ESM.xls-83_Neuroscience_Ion_Channels_an-ProbeID; 41598_2018_19627_MOESM2_ESM.xls-83_Neuroscience_Ion_Channels_an-Symbol
Caption: 5 and the full dataset for the 131 genesets is provided in Supplementary Table **S13**  Supplementary Table S13
Genes (15): KCNC4, KCNS3, SLC1A3, SCN8A, SCN9A, SCN1B, CACNB4, SLC2A1, SCN2B, KCNA2, KCNH1, KCNB1, KCNF1, KCNN4, KCNJ5

Column: 41598_2018_19627_MOESM2_ESM.xls-84_Neurotoxicity-ProbeID; 41598_2018_19627_MOESM2_ESM.xls-84_Neurotoxicity-Symbol
Caption: 5 and the full dataset for the 131 genesets is provided in Supplementary Table **S13**  Supplementary Table S13
Genes (25): CDKN1A, GSR, HTR3A, FAS, ARRB1, ANGPTL4, SEMA3B, CLCNKA, TXNIP, GAL, EGLN3, NOTCH4, KIT, BDNF, COL12A1, HEPH, CCND1, ARG2, MMP9, RASD1, PAPPA, TACR1, EREG, GPR37, TNFRSF11B

Column: 41598_2018_19627_MOESM2_ESM.xls-85_Neurotransmitter_Receptors_a-ProbeID; 41598_2018_19627_MOESM2_ESM.xls-85_Neurotransmitter_Receptors_a-Symbol
Caption: 5 and the full dataset for the 131 genesets is provided in Supplementary Table **S13**  Supplementary Table S13
Genes (12): DRD1, CHRNA5, CHRNA6, CHRM3, GALR2, GCHFR, GPR83, TACR1, GAD1, NMBR, ANXA9, HTR3A

Column: 41598_2018_19627_MOESM2_ESM.xls-86_Neurotrophin_and_Receptors-ProbeID; 41598_2018_19627_MOESM2_ESM.xls-86_Neurotrophin_and_Receptors-Symbol
Caption: 5 and the full dataset for the 131 genesets is provided in Supplementary Table **S13**  Supplementary Table S13
Genes (27): IL6, GDNF, PTGER2, NGFR, FGF2, TGFA, BAX, IL1B, ARTN, CNTF, HSPB1, CXCR4, FAS, NRG4, MEF2C, NRG1, TGFB1, LIFR, TRO, MT3, BDNF, LIF, FGF9, MYC, NTRK2, GALR2, TACR1

Column: 41598_2018_19627_MOESM2_ESM.xls-87_NFkB_Signaling_Pathway-ProbeID; 41598_2018_19627_MOESM2_ESM.xls-87_NFkB_Signaling_Pathway-Symbol
Caption: 5 and the full dataset for the 131 genesets is provided in Supplementary Table **S13**  Supplementary Table S13
Genes (26): CSF2, TICAM1, NLRP12, BCL10, IRAK1, ICAM1, CFB, CCL2, TLR4, IL1B, IL6, TNFAIP3, F2R, IRAK2, TNFRSF10A, TNFSF10, TNFSF14, RELB, IL1A, CSF3, EGR1, HMOX1, MYD88, GJA1, NFKB2, BCL3

Column: 41598_2018_19627_MOESM2_ESM.xls-88_NFkB_Signaling_Targets-ProbeID; 41598_2018_19627_MOESM2_ESM.xls-88_NFkB_Signaling_Targets-Symbol
Caption: 5 and the full dataset for the 131 genesets is provided in Supplementary Table **S13**  Supplementary Table S13
Genes (34): F3, IL1B, ADM, RELB, CCL22, SELP, CDKN1A, CFB, BIRC3, TNFSF10, EGR2, IL1A, NQO1, IL1RN, BCL2A1, CXCL10, IL6, IL1R2, CCL2, PTGS2, CSF2, ICAM1, MYC, MMP9, CCL5, NFKB2, MYD88, CSF3, PLAU, CXCL2, NR4A2, FAS, CSF1, CCND1

Column: 41598_2018_19627_MOESM2_ESM.xls-89_Nitric_Oxide_Signaling_Pathw-ProbeID
Caption: 5 and the full dataset for the 131 genesets is provided in Supplementary Table **S13**  Supplementary Table S13
Genes (20): NQO1, PRKCA, PRKAR1B, DUOX2, MYB, PRDX6, APOE, ARG2, SCARA3, GPX3, CDKN1A, SRXN1, GPR156, TROAP, GCHFR, GLRX2, DUOX1, FOXM1, GPX2, MT3

Column: 41598_2018_19627_MOESM2_ESM.xls-89_Nitric_Oxide_Signaling_Pathw-Symbol
Caption: 5 and the full dataset for the 131 genesets is provided in Supplementary Table **S13**  Supplementary Table S13
Genes (21): TROAP, APOE, GPR156, MYB, SRXN1, NQO1, PRDX6, FOXM1, ARG2, GCHFR, GPX3, GLRX2, NOX5, MT3, DUOX1, GPX2, DUOX2, CDKN1A, PRKCA, PRKAR1B, SCARA3

Column: 41598_2018_19627_MOESM2_ESM.xls-90_Notch_Signaling_Pathway-ProbeID; 41598_2018_19627_MOESM2_ESM.xls-90_Notch_Signaling_Pathway-Symbol
Caption: 5 and the full dataset for the 131 genesets is provided in Supplementary Table **S13**  Supplementary Table S13
Genes (16): HEY1, NR4A2, NOTCH4, HEYL, DLL1, FZD7, JAG2, FZD2, NFKB2, HR, CCND1, GLI1, KAT2B, CDKN1A, LRP5, FOSL1

Column: 41598_2018_19627_MOESM2_ESM.xls-91_Nuclear_Receptors_and_Coregu-ProbeID; 41598_2018_19627_MOESM2_ESM.xls-91_Nuclear_Receptors_and_Coregu-Symbol
Caption: 5 and the full dataset for the 131 genesets is provided in Supplementary Table **S13**  Supplementary Table S13
Genes (10): HDAC5, NR2E3, HMGA1, PPARD, PPARGC1A, NR4A1, NFKB2, RARB, NR1D1, NR3C2

Column: 41598_2018_19627_MOESM2_ESM.xls-92_Obesity-ProbeID; 41598_2018_19627_MOESM2_ESM.xls-92_Obesity-Symbol
Caption: 5 and the full dataset for the 131 genesets is provided in Supplementary Table **S13**  Supplementary Table S13
Genes (13): HRH1, IL6, NTRK2, BDNF, PPARGC1A, NMB, NMBR, DRD1, GAL, IL1B, NMU, IL1A, GHR

Column: 41598_2018_19627_MOESM2_ESM.xls-93_Oncogenes_and_Tumor_Suppress-ProbeID; 41598_2018_19627_MOESM2_ESM.xls-93_Oncogenes_and_Tumor_Suppress-Symbol
Caption: 5 and the full dataset for the 131 genesets is provided in Supplementary Table **S13**  Supplementary Table S13
Genes (17): BAX, CCND1, S100A4, PRKCA, E2F1, KIT, CDKN1A, WWOX, MYC, MYCN, MYB, TGFB1, FHIT, ROS1, RET, RUNX3, MDM2

Column: 41598_2018_19627_MOESM2_ESM.xls-94_Osteogenesis-ProbeID; 41598_2018_19627_MOESM2_ESM.xls-94_Osteogenesis-Symbol
Caption: 5 and the full dataset for the 131 genesets is provided in Supplementary Table **S13**  Supplementary Table S13
Genes (26): FLT1, MMP10, BMP6, COL12A1, COL5A1, IGF1, CD36, ICAM1, COL1A1, COL3A1, BMP2, COL2A1, ALPL, CSF3, CSF2, CTSK, FGF1, PHEX, FN1, MMP9, FGF2, SOX9, MMP2, TGFB1, CDH11, COL1A2

Column: 41598_2018_19627_MOESM2_ESM.xls-95_Oxidative_Stress_and_Antioxi-ProbeID
Caption: 5 and the full dataset for the 131 genesets is provided in Supplementary Table **S13**  Supplementary Table S13
Genes (22): SRXN1, PTGS2, GPR156, PRDX6, EPHX2, APOE, DUOX2, GPX3, PRDX1, GPX2, CCL5, TXNRD1, FOXM1, AOX1, NOS2, DUOX1, IPCEF1, GLRX2, SFTPD, MT3, GSR, SCARA3

Column: 41598_2018_19627_MOESM2_ESM.xls-95_Oxidative_Stress_and_Antioxi-Symbol
Caption: 5 and the full dataset for the 131 genesets is provided in Supplementary Table **S13**  Supplementary Table S13
Genes (23): SFTPD, AOX1, NOX5, GPR156, GSR, MT3, GPX2, IPCEF1, FOXM1, PRDX6, GLRX2, CCL5, DUOX1, SCARA3, APOE, EPHX2, SRXN1, PRDX1, TXNRD1, NOS2, PTGS2, GPX3, DUOX2

Column: 41598_2018_19627_MOESM2_ESM.xls-96_p53_Signaling_Pathway-ProbeID; 41598_2018_19627_MOESM2_ESM.xls-96_p53_Signaling_Pathway-Symbol
Caption: 5 and the full dataset for the 131 genesets is provided in Supplementary Table **S13**  Supplementary Table S13
Genes (19): MDM2, BAX, HK2, PTTG1, IL6, EGR1, PRKCA, TNFRSF10D, MYC, E2F1, BCL2A1, GADD45A, PRC1, CDKN1A, BIRC5, CDC25C, SESN2, PCNA, CCNB2

Column: 41598_2018_19627_MOESM2_ESM.xls-97_Parkinsons_Disease-ProbeID; 41598_2018_19627_MOESM2_ESM.xls-97_Parkinsons_Disease-Symbol
Caption: 5 and the full dataset for the 131 genesets is provided in Supplementary Table **S13**  Supplementary Table S13
Genes (16): LRRK2, PRKN, GPR37, NEFL, NTRK2, NFASC, FN1, NR4A2, SYNGR3, RGS4, CDH8, UCHL1, SLIT1, NRXN3, ALDH1A1, BDNF

Column: 41598_2018_19627_MOESM2_ESM.xls-98_PI3K-AKT_Signaling-ProbeID; 41598_2018_19627_MOESM2_ESM.xls-98_PI3K-AKT_Signaling-Symbol
Caption: 5 and the full dataset for the 131 genesets is provided in Supplementary Table **S13**  Supplementary Table S13
Genes (10): MYD88, GJA1, HSPB1, IRAK1, PIK3R1, IGF1, CD14, CCND1, PRKCA, TLR4

Column: 41598_2018_19627_MOESM2_ESM.xls-100_Polycomb_and_Trithorax_Targ-ProbeID; 41598_2018_19627_MOESM2_ESM.xls-100_Polycomb_and_Trithorax_Targ-Symbol
Caption: 5 and the full dataset for the 131 genesets is provided in Supplementary Table **S13**  Supplementary Table S13
Genes (21): LOX, HEY1, TIMP3, RARB, ATF3, EPHA4, VSNL1, GAS6, HS3ST1, CDH11, SERPINB2, CDKN1A, DKK1, RASD1, CYP1B1, G0S2, CCND2, KLF4, SMOC2, TRPM3, BMP2

Column: 41598_2018_19627_MOESM2_ESM.xls-101_Primary_Cilia-ProbeID; 41598_2018_19627_MOESM2_ESM.xls-101_Primary_Cilia-Symbol
Caption: 5 and the full dataset for the 131 genesets is provided in Supplementary Table **S13**  Supplementary Table S13
Genes (9): CCND1, CDKN1A, GLI2, GLI3, IGF1, GLI1, TMEM67, PRKCA, FAT4

Column: 41598_2018_19627_MOESM2_ESM.xls-102_Prostate_Cancer-ProbeID; 41598_2018_19627_MOESM2_ESM.xls-102_Prostate_Cancer-Symbol
Caption: 5 and the full dataset for the 131 genesets is provided in Supplementary Table **S13**  Supplementary Table S13
Genes (16): KLHL13, CCND2, IGF1, TIMP3, SLC5A8, GPX3, CCND1, ZNF185, RARB, TNFRSF10D, CAMKK1, SFRP1, PTGS2, EGR3, IL6, DLC1

Column: 41598_2018_19627_MOESM2_ESM.xls-103_Protein_Phosphatases-ProbeID; 41598_2018_19627_MOESM2_ESM.xls-103_Protein_Phosphatases-Symbol
Caption: 5 and the full dataset for the 131 genesets is provided in Supplementary Table **S13**  Supplementary Table S13
Genes (9): PTPRH, PTPRT, PTPRD, PTP4A1, PTPRZ1, PTPN22, PTPRS, CDC25B, CDC25C

Column: 41598_2018_19627_MOESM2_ESM.xls-104_Signal_Transduction-ProbeID; 41598_2018_19627_MOESM2_ESM.xls-104_Signal_Transduction-Symbol
Caption: 5 and the full dataset for the 131 genesets is provided in Supplementary Table **S13**  Supplementary Table S13
Genes (28): LEF1, BAX, FN1, CCL20, CCND1, IL1A, FAS, EGR1, BIRC3, ODC1, PRKCA, HSPB1, BMP2, RBP1, CCL2, ICAM1, HK2, BCL2A1, TFRC, PTGS2, MMP10, GADD45A, MMP7, MDM2, MYC, IGFBP3, CSF2, CDKN1A

Column: 41598_2018_19627_MOESM2_ESM.xls-105_Skeletal_Muscle_Myogenesis-ProbeID; 41598_2018_19627_MOESM2_ESM.xls-105_Skeletal_Muscle_Myogenesis-Symbol
Caption: 5 and the full dataset for the 131 genesets is provided in Supplementary Table **S13**  Supplementary Table S13
Genes (22): PDK4, IGF1, TGFB1, NOS2, MMP9, MYOT, MB, IGFBP3, MEF2C, SLC2A4, LMNA, IL6, DYSF, HDAC5, PPARGC1A, HK2, IL1B, TNNT1, IGFBP5, TNNI2, FGF2, DMD
